Paper: PMC11074984
Source: Rummagene, which extracts columns of genes from supplementary tables. Genes are given as human symbols even where the study used another organism, and not in the table's order.

Column: mmc1.pdf-4-Unnamed_2
Genes (11): RPS16 RPS17 RPS18 RPS19 RPS20 RPS21 RPS23 RPS24 RPS25 RPS26 RPS27
